Gene lists read by software from the paper's tables and supplementary files (Rummagene). Names were converted to human gene symbols, whatever the organism studied; row order is not kept.

Genes (20): AKT1, AKT3, BCL2L1, CARM1, GRIN2B, HDAC3, ITK, KDM1A, LDHB, MAPK3, MDM2, PLK4, PPARD, PRKCA, PTPN1, RCOR1, SMAD2, TGFBR1, VIM, WDR5
Column: dddt-15-4011.nxml--Gene_Symbol
Caption: disease phenotype. Besides, the top ten directly and indirectly associated genes were shown in **Table 3**  Top Ten Targets Directly or Indirectly Associated with the DC Phenotype. The Average Disease-Causing Likelihood Indicates the Closeness Between Genes and the PhenotypePPARDSMAD2AKT1PRKCABCL2L1AKT3MDM2TGFBR1MAPK3VIMKDM1AGRIN2BWDR5ITKPTPN1CARM1RCOR1LDHBHDAC3PLK4

Paper: PMC8476343
